Paper: PMC7512071
Gene lists read by software from the paper's tables and supplementary files (Rummagene). Names were converted to human gene symbols, whatever the organism studied; row order is not kept.

Column: ECAM2020-2396569.nxml--Target
Caption: The affinity binding values of molecular dockings calculated by AutoDock Vina are demonstrated in **Table 5**  Molecular docking between the target proteins and bioactive compounds of CCHsPIK3R1SRCEGFRRHOAVEGFAEGF
Genes (6): EGF, EGFR, PIK3R1, RHOA, SRC, VEGFA
